Paper: PMC9494921
Gene lists read by software from the paper's tables and supplementary files (Rummagene). Names were converted to human gene symbols, whatever the organism studied; row order is not kept.

Column: 13024_2022_558_MOESM1_ESM.xlsx-LPNCIvsAD-Unnamed_0; 13024_2022_558_MOESM1_ESM.xlsx-HPNCIvsAD-Unnamed_0
Caption: induce neurite degeneration in vitro and inhibit long-term potentiation (LTP) in an Aβ-dependent manner [**1**]  Additional file 1: Supplemental Table 1. Differentially expressed proteins in the soluble AD brain proteome. TBS-soluble extracts were prepared from brain tissue described in Table 1, and mass spectrometry used to quantify proteins. Differential expression of individual proteins was analyzed between AD vs. LP-NCI (A) and AD vs. HP-NCI (B). Many more proteins were differentially expressed in the LP-NCI vs. AD comparison than in the HP-NCI vs. AD comparison. Unpaired t-test with Welch correction, two-stage step-up, FDR < 0.05
Genes (1833): SELENOW, KHSRP, EIF4A2, TNC, PBLD, DDX6, PRMT5, ECHS1, RNF7, CADM1, ECI2, MAP1LC3A, AP1G1, EEF1D, GSTT1, ADSS2, CAMK4, CSNK2A3, H1-4, CAND1, PPIA, PRPSAP1, RAB4B, SLK, SGTA, MECR, HDHD3, ACOT7, SRCIN1, PRDX3, SNRPD2, TXNDC17, EFHD2, DKK3, PTMS, EPS15L1, CNOT12, PTPA, ACOX1, NQO1, ARFIP2, PSMA7, PPP1CA, CEP41, ATXN10, NUDT14, SYNJ1, ACAD8, FABP7, PCBP2, CLIC1, BASP1, SEPTIN11, LCP1, PLXNB1, PRRC2A, SLC12A5, GNG3, PSD3, PCP4, BZW1, MYG1, GATD1, RNPEP, MIX23, NELL2, NAP1L1, DYNC1H1, SERPINI1, GJA1, EEF2, PCNP, EPB41L3, RAB8B, ATP1A1, MPST, TPP1, HOOK3, HNMT, PDE1A, ACTR10, EML2, PMP2, PTPRD, AHCYL1, AAK1, A2M, ROCK2, SERPING1, NONO, ADAP1, TPT1, SH3BGRL, SNRPD3, SH3GL3, ME2, AP3D1, USO1, PAFAH1B1, SEC31A, PPP3CA, GPT, SYNPO, ACADM, STMN2, AIF1, ILF2, ABI1, FABP5, RAB14, TAGLN, PPT1, NARS1, PGM1, DUSP3, BCAM, PKIG, STX7, PLD3, CTBP1, COPS7A, PNP, NPEPPS, COPS2, ASRGL1, UBE2Z, BLMH, NAPB, IQGAP1, LMNA, DLG3, TANGO2, PADI2, SYT7, TPD52, ERO1A, FNTA, NFASC, NCKAP1, ELOB, ATIC, PPAT, TCP1, HABP4, GSTM2, LCMT1, LRRC57, PSMD3, NOVA2, GET3, PGLS, PRDX6, DMD, AMER2, IQSEC2, WIPF3, FSCN1, RPA2, CPSF7, EZR, RAB6A, MYO5A, SIRT2, ACADVL, EIF6, BUB3, SRSF2, HDHD2, PLIN3, COPS6, LETM1, PDHB, CRIP2, SRI, FHIT, PDCD6IP, TRNT1, ACIN1, PRMT1, ETHE1, IRGQ, INPP1, GGA3, SCRN1, OAT, PFN1, RBP1, PCYT2, KCNAB2, MAP4, APBA1, APOE, PRPF19, RASA1, OSBPL1A, PHPT1, HSDL2, ATP6V1H, PRCP, HSBP1, TSC22D1, AHNAK2, CDC42, DHX15, MAPK3, CLINT1, PPP1R1A, NIT2, LHPP, PGD, FBXL18, GLTP, SLC4A4, ALDH6A1, IPO5, RAP1GAP, CORO1A, DARS1, GPR158, PITHD1, CNTFR, PDLIM3, PAM, CUTA, YWHAZ, GSTP1, SMS, PTGR1, DNAJA2, MAPK9, MYL6, NANS, ATG7, PSMD2, USP7, SV2B, PLXNA1, PSMB4, RECQL, DDX1, SNX1, ATP6V1G1, RPA3, DFFA, CZIB, CNTN2, CAB39L, ARHGEF2, PAK3, RAB2A, PGM2L1, CHM, ASPSCR1, UBQLN2, SNAP91, PKM, HYPK, GALE, WDR77, EIF4EBP2, GLO1, SERPINC1, PIP4K2A, SPTBN2, CPLX3, GAA, PFKM, RO60, RAB11B, PSME3, HSPA9, CRYZ, ALDH1L1, NDRG2, NAA10, CYRIB, NDRG3, CNDP1, KYAT1, CAP1, PTBP2, UBXN1, XPOT, IPO7, DLD, RAB5A, UBE2V1, MESD, PGK1, NACAD, CRIP1, KTN1, FAM3C, MYL12A, SLC3A2, SIRPA, NUCKS1, PARVA, HPCAL1, KCTD16, SPR, SEPTIN7, ACAA2, USP14, FLNB, ANK3, PRDX1, HRNR, CPE, DECR1, IDH3B, CTTN, BTF3, SEC14L2, TRIM28, BRCC3, ACADS, ERI3, B2M, PCSK1N, ATP5IF1, ALDH7A1, SNCB, CTSA, PPP3CC, TOM1L2, CETN2, TPM3, CSNK2B, PRKACB, HMGCL, ATP1B1, DYNC1LI2, ASL, VTA1, AHNAK, RAB5B, BORCS7, PSMD4, NEBL, SFPQ, DNM1L, TCEAL5, SNCA, ELAVL1, AIFM1, RDX, EIF3C, SRP68, MOB1B, ADK, ADO, SRRM2, GPD1L, PHYHIPL, CNRIP1, AMPD2, PRKAR2A, UBE2K, HINT2, PPIB, DBNL, DDAH1, FAM107B, SSBP1, ENO1, LSM1, RAB10, USP39, C1QBP, TWF1, MTSS2, SMARCC2, NPLOC4, KIF5B, GCSH, ATP5F1B, RABL6, SUB1, HNRNPAB, MAP7, ABRAXAS2, PREPL, CAST, ERMN, FKBP3, GPHN, TTC9, OXSR1, AKAP12, SPART, PLCXD3, PDXP, PLXNA4, GMPPB, NT5C2, HNRNPU, HINT3, VPS45, PRKAR2B, FKBP4, TSNAX, APPL1, MAPRE2, VCL, ACTR1B, GSN, GLUL, ROGDI, TLN2, NECAB2, GABARAPL2, CYB5R3, NAA15, DDI2, TLN1, CHL1, CRPPA, ALDOC, GLUD1, CUL3, CUL4B, PSMA6, SPARCL1, TSLIG3B, CORO1C, RAB35, ITIH2, RGS6, COPS8, ACY1, PEBP1, CSNK2A2, MAG, DPYSL4, SYN2, API5, HSD17B4, FDPS, DDB1, RAB8A, GCLC, PPP2R1A, DCTN1, BABAM2, FBXO3, SUMO2, RPH3A, GFAP, EPRS1, CDH2, CORO2B, APP, CRMP1, BDH2, DLST, PFKL, EPB41L2, OXSM, DNPH1, TMLHE, IDH3A, NOLC1, APLP1, PSPH, RANBP1, VPS13C, HP1BP3, PPP1R14C, ADPRS, CROCC, TCEAL6, PCMT1, LSM2, COPS5, NUDT5, CHGA, CEP170, APEX1, LYPLA1, GDI2, ENSA, DMTN, CLIP2, DCPH1, CAPN2, TRIM2, PPM1B, OGDH, HSPA2, RHOC, FKBP1B, ZNF428, ARRB1, OSGEP, SEMA4D, SART3, UBC, PIR, PRXL2B, PSMB2, NAE1, RMDN3, CRTAC1, HP, PHGDH, CNKSR3, ARF3, CNP, ASAH1, GNG7, SNRPE, PSMD12, CFL1, PDHA1, AAMDC, SLC4A10, G3BP2, SEC24C, STIP1, ACO1, NME2, KIF21A, EVL, SRSF1, AP3M2, RBBP9, SNRPF, MCCC2, TUBB2A, ACTA1, BCAT1, GGH, DPYSL3, LYRM7, NRXN3, TCEAL3, ICAM5, PRDX2, AP2M1, FAHD2A, PRELP, RAD23B, CDH13, CCT4, SCYL2, GSTM5, RAB7A, ATP6V1A, SYN3, LASP1, RMDN1, FGB, ALDH1B1, CMAS, PTGR2, PFAS, EHD3, GGA1, RUFY3, CASK, SHANK3, SEPTIN6, PSME1, CCAR1, VAPB, TGM2, PLP1, OGA, CKB, MACROD2, PPP1R14A, DCLK2, BPGM, TALDO1, AFDN, LAMTOR3, SEPTIN8, CADPS, SCAMP1, HNRNPH1, TFG, C1QC, AP2S1, EIF2S3B, F13A1, RNH1, PPM1F, ABLIM2, AP1B1, CYB5R2, CCDC25, UBA1, GPI, PPP2R2D, CPSF6, S100B, BLVRA, PRDX5, GALM, ACTN1, SEPTIN4, ATP6V1F, KPNA4, SEPTIN9, WFS1, DNAJA1, MYH9, HSPB1, LSM4, CBS, GSTM3, CTPS2, LRRC47, BCLAF1, TUBB4B, VAT1L, PRR36, SCG5, PACS1, GMPR2, SRGAP3, HSPA8, NRCAM, PSME2, LSAMP, PPM1H, KATNB1, IST1, CARMIL2, ACTR3B, UGP2, LGALS3, ENO2, CCS, MTDH, EEF1A2, TMEM132A, TWF2, STK24, CHCHD2, SPP1, GGCT, PFDN5, FTO, EPS15, HADHA, SCP2, RPE, NHERF1, CHMP4A, UBE2I, EIF3H, PAICS, TAF15, FERMT2, XRCC5, APOB, ARPC5L, GNB5, WDR48, GPD1, SYNCRIP, AGO1, GC, SORBS1, PTGDS, CCNY, DHRS11, ARPC1B, SUCLG1, CBR3, AP2A2, RALA, RGN, FHL1, CALR, NACA, TIGAR, ACTN4, CMBL, PSMB5, ARSA, ATP5F1D, DST, TECPR2, PSMB7, UGGT1, IGSF8, YWHAG, SYAP1, GAP43, MAGI1, GSK3B, AHSG, TUBB3, GPRIN1, UCHL1, ACAT2, RSU1, CCDC6, PTPN11, IAH1, RBBP4, SH3GLB1, ATP6V1D, CHGB, ANK2, SNAPIN, MYLK, CAB39, MAPT, UFM1, ATP6V1E1, TNR, SCLY, DCUN1D1, MT2A, GSTM1, DNPEP, ATP6V1B2, PAFAH1B2, AUH, PDCD6, NCAN, ATP6V1G2, IMPA1, AMPD3, GAS7, TPD52L2, NEO1, NEFH, AKR7A3, RAB21, SNRPA, ALDH5A1, COX17, RAN, HPCA, ACTA2, SLC1A2, PPP1CC, UBE2O, HPCAL4, EIF1AX, CALB2, DYNLL1, LSM6, HEBP2, HNRNPR, DENR, THUMPD1, HSP90B1, GOT2, NUTF2, ADH5, GGPS1, ANXA1, HPX, CNBP, FARSB, ARFIP1, DUT, ACADSB, TUBB4A, ITIH1, SARNP, NPEPL1, CUL1, AGL, XPNPEP1, ACYP2, MOCS2, HSPB8, CTBP2, UBQLN1, DTD1, PIN4, NPC2, CIRBP, SNX12, FKBP5, SUGT1, FMN2, DCXR, CAPZA2, PPP2R5E, YTHDF2, SERBP1, ATXN2L, TKFC, C3, CTNNB1, SRP9, CCT5, CNTN1, PGM3, CYCS, DLAT, EIF3B, SERPINB6, BCKDHA, ISCU, LZTFL1, CBX5, MAPK1IP1L, DHX9, SEPTIN5, NCOA7, MAP2K1, PLPBP, KATNAL1, ACO2, NAGK, KRT6B, NSF, SGIP1, DCTN3, HSP90AB1, PUF60, RAP1GDS1, RRAGC, SRP14, HEXB, TACC1, RIMS1, HGS, CS, CKAP5, APOD, SPAG9, MOB4, NCDN, DNAJC8, PSMC2, TBCA, MTPN, ACAA1, TKT, GNG2, PPP6R2, INA, NRXN1, MYH10, KATNAL2, METTL26, TBC1D10B, GRHPR, GSS, GARS1, DDAH2, HNRNPD, SH3GL2, MT1E, MAT2B, TPPP3, CTNNA2, GNB1, ERP29, S100A1, G6PD, ARPC5, XRCC6, CBX1, PPP1R12A, PFDN2, CSRP1, DNAJB2, RUVBL1, EPN2, IDH1, TCOF1, BLVRB, ETFA, NECAB1, VPS35, RTN1, CUL5, PITPNB, RAB23, AK2, CALB1, ABRACL, HOPX, GMPPA, SRSF4, AKR1B1, PRPSAP2, CTSH, MTMR12, HDGFL2, UBE2V2, SYT1, S100A6, PSIP1, S100A16, RAB1B, GNPDA1, HAGH, GORASP2, ISOC2, ATP1A3, NAGA, SNTA1, VCAN, EIF3A, PPP1R21, PDE12, LGALSL, MCTS1, CADM4, CELF2, EIF2B1, CDKN1B, PPA1, OXCT1, ZC2HC1A, ACTN2, GUCY1A2, DNAJC6, CRYAB, QARS1, PSMA3, TMSB4X, CTSB, SRM, MAT2A, NECAP1, FGF12, ARL8A, PURA, DPP3, SPTAN1, ILF3, EWSR1, ADAR, PAFAH1B3, MTHFD1, LGMN, RHOB, MAN2C1, NME3, CLYBL, ISOC1, AK1, PAK1, TRAP1, UROD, VAMP1, BBOX1, PLCD1, YWHAE, ABCE1, CLASP2, MPI, NTM, C9, NAPRT, MAP2, ARPC3, KIF5C, SEC13, MRPL12, CHMP4B, DGUOK, SBDS, AHSA1, CRK, HSPB6, THEMIS, MMUT, SNCG, EIF4G1, HAPLN2, VAPA, FH, GSTT2, IDS, PTGES3, PCLO, HUWE1, GAD2, SCRN3, HADH, PABPC3, CDC37, SRPK2, CRACDL, GYG1, FBXO2, TBCB, GDA, MYDGF, CBR1, CSTB, AHCY, IDI1, PDXK, EIF4H, PALM2AKAP2, HNRNPK, EPN1, RETREG2, SGTB, HSPH1, CLSTN1, HNRNPA2B1, SRSF3, GON7, SEC24B, GNB2, P4HB, FUCA1, ATP2B2, RAB12, QKI, ORM1, RIMBP2, TMPO, GNAQ, GAPDH, NAXE, OTUB1, LSM8, SETD7, SNRPA1, FGF1, PA2G4, ADH1B, GMFB, ACOT9, AMPH, BRK1, WASF3, HNRNPUL2, GUCY1B1, PPA2, PITRM1, LANCL2, ITPK1, CHMP2A, NUDT16, SYN1, PSMD13, KNG1, ACSS3, GSK3A, RAC1, SOD2, CFB, WNK1, S100A13, CRYM, NFS1, HDAC2, CNDP2, MDH2, PYM1, ACTR2, REPS2, QDPR, PITPNA, CYFIP1, RTN4, GAMT, CEND1, MAP7D1, SH3BGRL2, EPHX2, HRAS, AP1M1, QNG1, CD99L2, LYSMD1, HAPLN1, NUCLEOLIN, SF1, CAPRIN1, CAPZB, PGP, TPPP, CMPK1, RPA1, TXNRD1, TIMM9, EIF3J, FAIM2, NIT1, CBR4, SF3B1, LANCL1, SAFB, SHPK, PSMD6, PLCB1, DYNC1I2, VGF, REXO2, ENOPH1, DBN1, PFDN6, PARP1, HSPA4, SF3B2, PPP1R7, CNTNAP2, KARS1, PSMB6, AKR7A2, TOM1, ARHGDIA, ABHD14B, KBTBD11, SET, CCAR2, YOD1, DCTN4, PPP1R1B, CALD1, MBP, ACYP1, SCG3, COPS3, LIN7C, RANGAP1, SYNGAP1, CYFIP2, TJP1, SH3GL1, TIMCC, SNRPD1, CASKIN1, STRN, PHF24, MAP6, THTPA, FDXR, LRP1, TP53BP1, TTR, PCDH1, PSMA1, LMNB2, UFC1, MAP1B, TARS1, HINT1, ITSN1, PSAT1, OLFM1, CCT8, PSMF1, NSFL1C, GLRX, WARS1, XPO7, USP15, STX12, PDIA3, MIF, CRTC1, MAGI2, SHFL, FABP3, PYGB, HSPA4L, TPM1, ZNF207, NISCH, PREP, NIPSNAP1, TF, NUDC, UFD1, SUOX, CRABP1, TTC9C, PARK7, SKP1, CADM3, EIF2S1, SORD, BROX, YWHAH, MAP1A, PRRC2C, LSM3, BAD, LXN, FPGT, WIPF2, PLIN4, NRGN, MGLL, ALB, CASTOR2, HDGFL3, ETFB, PSMD1, TPM2, CCT2, GDAP1, ACP1, LDHA, RTN3, PCBD1, NPTXR, PPP2R5A, FASN, NAP1L4, LIMCH1, RABGGTB, STX1B, HPRT1, NDRG4, ATP6V1C1, GATM, PTGES2, DSTN, GPX1, VPS26A, RPSA, NDUFAB1, NDRG1, EIF3F, PPP2R2A, BPNT1, TUBA1B, C11orf68, FAM169A, RBX1, BABAM1, SSB, TBC1D13, WDR45B, S100A4, RAB3A, YARS1, RBMX, ALYREF, SNX2, HNRNPL, OLA1, ABLIM1, NT5C, ELAVL4, HOMER1, SHTN1, TUBB, SPTBN1, ALDH1A1, KCTD12, ACTB, CP, MT3, VIM, PLS3, HEBP1, ANP32A, APOA1, ATCAY, AP2B1, PPP2CB, ETF1, PLEC, BAIAP2, CTSZ, PCSK2, ITIH4, PGAM1, HCFC1, AMT, COPS4, NLN, U2AF2, TXN2, WASF1, PSMB3, AARS1, HARS1, UBL4A, ARPC4, OMG, LINGO1, CABP1, CPLX2, VPS26B, SOD1, SHROOM2, NCAM2, RIDA, PFDN4, GFUS, THOP1, RAB18, KYAT3, SNX5, TXN, RAB4A, NEGR1, BID, GPX4, KRAS, LGALS1, EPHA4, ACSS1, CLASP1, TIPRL, CACNA2D1, TXNL1, BIN1, FAH, DGLUCY, VAT1, FAHD1, UBA3, AIMP1, AK3, LDHB, CLTB, HSPA5, SYNRG, RARS1, DDT, CDC42EP4, OPCML, MAP1LC3B, CFL2, WDR44, DNAJB1, CUL4A, FECH, PCCA, MECP2, VBP1, TTN, ZFYVE21, FUBP1, ERH, SV2A, MAP7D2, CAPG, RAB6B, SIAE, QPRT, ALDH4A1, NAA50, NAMPT, MVD, ACOT13, ARHGDIB, SEPTIN3, PACS2, GNAO1, CCT7, HMGN2, ABHD10, GANAB, TAGLN2, KPNB1, GPC1, GMDS, HDDC2, LTA4H, FTH1, FGG, ADD3, DAG1, CARMIL1, STRAP, METAP2, PDAP1, DNAJB4, NIF3L1, SYNM, ZER1, PFN2, VSNL1, H2AX, DTNA, DLG4, APLP2, ARSB, GLOD4, GSR, PDLIM5, ARF5, ME3, NCS1, AKAP5, LYPLA2, NUDCD3, HIBADH, GBP1, LAMTOR5, PABPC4, DCLK1, ESD, DIABLO, SLC12A2, FKBP1A, EEA1, REPS1, CAPN1, PRRT2, TPI1, RAD23A, C1QB, SERPINB9, VCP, RAB1A, CAPS, SH3BGRL3, PSMB1, TTC1, PIN1, TIMM8A, DIP2B, ASS1, NADK2, DCPS, APEH, TMOD1, MARCKS, PPIL1, EDF1, PDCD5, CRYL1, GDI1, LARP1, OXR1, KPNA3, BCAS1, SEPTIN10, ECH1, DYNLT3, GSTO1, OSBP, CBX3, KIAA0513, NOL3, HSP90AA1, TJP2, NQO2, MTAP, CORO1B, TIMM13, CRAT, SND1, SERPINA3, EIF3M, ITPA, ISYNA1, EIF1, ADRM1, PSMC6, RRBP1, SNRPN, CTH, NAXD, VAMP2, HSPBP1, UBAP2L, ADGRL3, AKR1C3, SH3KBP1, LRRC20, DAZAP1, TMOD2, CAP2, IFT25, CIT, SEMA7A, NUDT3, ACAT1, SUCLG2, TSN, DPP7, TPM4, NOVA1, ARPC2, PEPD, CAMKV, HSPA6, JPT1, RGS7, PTMA, YKT6, CLEC3B, CPLX1, NAPG, SCG2, PSMA4, MATR3, TOMM70, ALDH9A1, COA6, PTK2B, PRKCSH, PIP4K2B, HDGF, UAP1, GCDH, NCAM1, PSMB8, HSPA12A, CCT6A, RAB11FIP5, VARS1, PVALB, TUBB8, CLIC4, NHLRC2, HIBCH, CA2, NEFL, DCTN2, DLG2, NAP1L5, AGT, EEF1G, IDH2, FNBP1, ASPA, TMSB10, CSRP2, GOT1, PTPRZ1, S100A11, PSMC1, TBCC, SF3A1, PSMD7, NDUFV2, MAP1S, PSMD8, AASDHPPT, CST3, SDHA, PCCB, ASMTL, DNAJC7, ERC2, STMN3, ABAT, UBE2M, CSPG5, PSMD11, MAPK1, CLIP1, ANP32B, TUBA4A, CAT, GPS1, ARL3, PSMD9, NLGN2, GRB2, LZIC, HSD17B8, EIF3I, HMGB2, PMPCA, CRKL, SPRYD4, PRNP, GSDME, D2HGDH, EIF2S2, PALM, PPP3R1, AGRN, KHDRBS1, MARCKSL1, PPP1R11, PCBP1, PACSIN2, FGA, DNAJC5, ABI2, HNRNPDL, EIF3G, NUMBL, SERPINA1, PFKP, PDIA6, PSMC5, RANBP3, DLG1, PPM1A, CPPED1, PSPC1, THY1, KIF2A, CAPNS1, TBC1D24, DDX17, ELOC, LIN7A, CDV3, SNX6, HSPD1, ATP5F1A, RAP2A, ADIRF, DMXL2, HSPE1, CAPZA1, SULT4A1, ACTR1A, PICALM, RAB3C, MAP6D1, CARHSP1, BKGD, NT5DC3, MAPRE3, WDR1, NECTIN1, ECI1, ACLY, STXBP1, CCT3, CA1, PDE6D, PPP5C, MDH1, ARPP19, PGM2, PURB, SERPINF1, MTURN, TACO1, CARS1, FARSA, CUL2, ECHDC1, DBI, SELENBP1, AP3B2, PCDH9, SDHAF4, PRPS2, HDDC3, MAPRE1, PPP1R2, PCP4L1, ALCAM, BTBD8, PAIP1, AQP4, ADD2, PRPS1, DPP9, PRRT3, CHMP1B, EIF4B, CLU, FN3K, DYNC1I1, STX1A, NEFM, AHCYL2, STIM1, TPR, CKMT1A, MUSTN1, RNMT, GATD3, TAGLN3, PEA15, RTRAF, EEF1B2, MINK1, NUCB1, ENAH, RUVBL2, ATOX1, RAB3D, DPYSL5, AKT3, TOLLIP, TPP2, HNRNPA1L2, RTCB, ALDH2, FLNA, ALAD, CHMP5, HADHB, EIF4E, SEPHS1, ADD1, TIAL1, SCRN2, GM2A, STMN1, BAG3, SARS1, PYGM, DPYSL2, OPA1, PGAM2, YWHAB, CAMK2G, SEPTIN2, FIS1, CLTA, FBXL16, BCAN, TATDN1, UBE2L3, NIPSNAP2, CD44, ALDOA, PTK2, L1CAM, NT5DC1, NMT1, HEPACAM, GSKIP, AKR1A1, ACBD7, PEF1, PFDN1, SRP72, BSN, HNRNPA3, TARS3, SH3GLB2, HTRA2, APRT, PRKCA, RABEP1, NDEL1, PYGL, ARPC1A, NPM1, ADSL, SERPINB1, EIF4A3, GABARAPL1, SNAP25, RAP1A, IVD, DNM1, FUS, PFKFB2, C4B, THYN1, SUMO1, STAM, BGN, LGALS3BP, AGAP3, RAB5C, ACTG1, AP2A1, AGFG1, GMPS, PDIA4, PPME1, CTNND2, NUDT21, PSMA5, LYRM9, WASL, HEXA, BCL2L13, PLCG1, DYNLL2, PACSIN1, HK1, ADISSP, CLTC, RAB2B, MYEF2, ME1, TMA7, CUTC, PPIF, SERPINE2, PKIA, EPB41L1, MACF1, YWHAQ, CTSD, CHORDC1, SF3B3, CYRIA, ATP6V0D1, NEDD8, REEP5, PPP2CA, PNPO, NCALD, HSD17B10, KLC1, LMO7, GNPDA2, COL18A1, RBM8A, TRAPPC3, LAMTOR2, FN3KRP, BOLA2, CACYBP, TST, PAK2, PPP1CB, CRYZL1, IDH3G, PPP3CB, BTF3L4, PMPCB, ANXA6, ZYX, COTL1, PSMC3, PRRT1, NPTX1, RENBP, RAP1GAP2, ACTR3, PUDP, PSMA2, TPD52L1, WBP2, PRKACA, MSN, CNN3, KGD4, NME1
